Paper: PMC7810383 (part 4 of 10)
Gene lists read by software from the paper's tables and supplementary files (Rummagene). Names were converted to human gene symbols, whatever the organism studied; row order is not kept.

Column: abc8590_Table_S2.xlsx-AFAP1-Unnamed_1
Caption: Table S2
Genes (1404): A2ML1, AATF, ABCB7, ABCC1, ABCD3, ABCF1, ABCF2, ABCF3, ABCG2, ABHD17B, ACACA, ACAD9, ACADM, ACIN1, ACLY, ACOT8, ACOT9, ACP1, ACSL3, ACSL4, ACTB, ACTG1, ACTR1A, ACTR2, ADAMTSL2, ADAR, ADGRG2, AFG2A, AFG3L2, AGK, AHCYL1, AHNAK, AHSA1, AIFM1, AIMP1, AIMP2, AKAP8, ALDH3A2, ALG1, ALYREF, ANAPC1, ANAPC7, ANKRD17, ANKRD28, ANP32A, ANP32E, ANTXR1, ANXA1, ANXA11, ANXA5, ANXA6, AP1S1, AP3B1, AP3M1, AP3S1, API5, APOB, ARCN1, ARF4, ARF5, ARF6, ARHGDIA, ARL1, ARL6IP5, ARL8A, ARL8B, ARV1, ASPH, ASS1, ATAD1, ATF7IP, ATL3, ATM, ATP10B, ATP1A1, ATP1B1, ATP1B3, ATP2A2, ATP2C1, ATP5F1A, ATP5F1B, ATP5F1C, ATP5F1D, ATP5ME, ATP5MG, ATP5MK, ATP5PB, ATP5PD, ATP5PF, ATP5PO, ATP6AP1, ATP6AP2, ATP6V1A, ATR, ATXN10, AUP1, B2M, B4GALT1, BAG2, BAG3, BAIAP2L1, BANF1, BCCIP, BCLAF1, BRIX1, BSG, BST2, BTAF1, BYSL, BZW1, BZW2, C1QBP, C4BPA, C6orf120, CABP7, CACYBP, CAD, CALR, CALU, CAND1, CANX, CAPZA1, CASP3, CAVIN1, CBLN4, CBS, CBX3, CBX5, CCAR1, CCAR2, CCDC47, CCNT1, CCT2, CCT3, CCT4, CCT5, CCT6A, CCT6B, CCT7, CCT8, CD44, CD58, CD59, CDC123, CDC42, CDC42EP1, CDC42SE2, CDC50A, CDC73, CDH10, CDK2AP1, CDKAL1, CELF1, CELSR2, CEP290, CEPT1, CERS2, CFAP47, CFL1, CHCHD3, CHCHD4, CHD3, CHD4, CHD5, CHERP, CHORDC1, CHP1, CHTOP, CIAO1, CIAO2B, CISD1, CISD3, CITED2, CIZ1, CKAP4, CKB, CLASRP, CLCC1, CLINT1, CLP1, CLPTM1, CLPTM1L, CLPX, CLTC, CLU, CNN2, CNOT4, CNP, CNPY2, CNPY3, COA3, COA7, COIL, COLGALT1, COMMD2, COMMD4, COMMD8, COMMD9, COMTD1, COPA, COPB1, COPB2, COPE, COPG1, COPG2, COPZ1, COQ5, COX11, COX17, COX20, COX4I1, COX5A, COX6A1, COX6B1, COX7A2, COXFA4, CPD, CPM, CPS1, CPSF1, CPSF3, CPT1A, CRKL, CRTAP, CRTC3, CSDE1, CSE1L, CSPG4, CSTB, CTAG2, CTNNA1, CTNND1, CTPS1, CTR9, CTSA, CTSB, CTSC, CTSD, CTSZ, CUL3, CUL4A, CXCR4, CYBA, CYC1, DAG1, DAGLB, DAP3, DARS1, DCAF1, DCAF8, DDA1, DDB1, DDOST, DDX17, DDX20, DDX21, DDX23, DDX24, DDX39B, DDX46, DDX5, DECR1, DECR2, DEK, DEPDC5, DERA, DHCR7, DHFR, DHRS7B, DHX15, DHX9, DIAPH1, DICER1, DIMT1, DLAT, DNAJA1, DNAJA2, DNAJA3, DNAJA4, DNAJB11, DNAJB12, DNAJB14, DNAJB6, DNAJC10, DNAJC12, DNAJC3, DNAJC7, DNM1L, DOCK7, DPM1, DRC5, DSG2, DSP, DSTN, DTWD1, DUSP23, DUT, DYNC1H1, DYNC1I2, DYNC1LI1, DYNC1LI2, DYNLT1, DYNLT3, EBNA1BP2, EBP, EDEM3, EEF1B2, EEF1D, EEF1G, EEF2, EFHD1, EFTUD2, EGFR, EIF2AK2, EIF2B2, EIF2B3, EIF2B4, EIF2B5, EIF3A, EIF3B, EIF3D, EIF3E, EIF3F, EIF3G, EIF3I, EIF3J, EIF3K, EIF3L, EIF3M, EIF4A1, EIF4A3, EIF4E, EIF4E2, EIF4G1, EIF4G2, EIF5, EIF5B, ELAVL1, ELOB, ELOC, ELOVL1, ELOVL5, ELP1, EMC1, EMD, ENG, ENO1, ENY2, EPB41L2, EPPK1, EPRS1, ERAL1, ERGIC1, ERH, ESF1, ESYT1, ESYT2, ETFA, FADS1, FAF2, FAM120A, FAM162A, FAR1, FARSA, FAS, FASN, FASTKD4, FASTKD5, FAT1, FAU, FBL, FBLN1, FDFT1, FDPS, FEN1, FERMT2, FHL2, FIS1, FKBP10, FKBP8, FKBP9, FLII, FLNA, FLNB, FLVCR1, FLYWCH2, FTSJ3, FYN, G3BP1, G6PD, GALK1, GALNT1, GALNT2, GANAB, GAPDH, GAPVD1, GAR1, GART, GATAD2A, GATAD2B, GBF1, GCDH, GCLM, GCN1, GEMIN4, GEMIN5, GID8, GIGYF2, GLA, GLG1, GLS, GMPS, GNA11, GNAI1, GNAI2, GNAI3, GNAS, GNB1, GNB2, GNB4, GNG12, GNL3, GOLIM4, GORASP2, GPATCH8, GPC1, GPI, GPR107, GPX8, GRWD1, GSTK1, GSTM3, GTF2E1, GTF2I, GTF3C2, H1-5, H3C15, H4C1, HACD2, HACD3, HACL2, HADH, HADHA, HADHB, HAT1, HAX1, HCCS, HDAC1, HDAC11, HDAC2, HDLBP, HEATR1, HELZ, HK2, HLA-A, HLA-C, HLTF, HM13, HMOX1, HMOX2, HNRNPA0, HNRNPA1, HNRNPA2B1, HNRNPC, HNRNPD, HNRNPDL, HNRNPF, HNRNPH1, HNRNPH2, HNRNPH3, HNRNPK, HNRNPL, HNRNPM, HNRNPU, HNRNPUL1, HPS3, HSD17B12, HSD17B4, HSDL2, HSP90AA1, HSP90AB1, HSP90B1, HSPA13, HSPA14, HSPA1A, HSPA5, HSPA8, HSPA9, HSPB1, HSPB8, HSPD1, HSPH1, HTATSF1, HUS1, HUWE1, HYOU1, IARS1, ICAM1, IDH3A, IDH3B, IFI30, IFT27, IGF2BP1, IGF2BP3, IGF2R, IL10RB, IL1RAP, ILF2, ILF3, ILK, IMMT, IMPDH2, INF2, INTS2, INTS3, IPO11, IPO4, IPO5, IPO7, IPO8, IPO9, IQGAP1, ISOC2, ITFG1, ITGAV, ITGB1, ITGB5, IVNS1ABP, JTB, JUP, KARS1, KCMF1, KCNK1, KDM1A, KDM8, KEAP1, KHDRBS1, KHSRP, KIF11, KIF21A, KIF23, KIF2C, KIF4A, KIF5B, KLC1, KLHL11, KLHL22, KPNA2, KPNA3, KPNB1, KRT18, KRT2, KTN1, L1CAM, LAMC1, LAMP1, LAMTOR1, LANCL1, LARP1, LARS1, LBR, LDHB, LDLR, LEO1, LETM1, LGALS1, LGALS3BP, LGMN, LIFR, LIG1, LIMS1, LMAN1, LMAN2, LMNA, LMNB1, LMNB2, LMO7, LPCAT1, LPGAT1, LRPPRC, LRRC59, LTN1, LUC7L, LUC7L2, LUC7L3, LY6K, MACROH2A1, MAD2L1, MAGEA1, MAGED2, MAGT1, MAN1B1, MAP7, MARCKS, MAT2A, MATR3, MBD2, MBD3, MBNL1, MCAM, MCFD2, MCM3, MCM4, MCM5, MCM6, MCM7, MCU, METAP2, MGAT4B, MGST1, MGST3, MIF, MISP, MKI67, MKKS, MLEC, MLF2, MLLT1, MLLT3, MMAB, MMGT1, MMS19, MOGS, MPHOSPH6, MRPL48, MRPL49, MRPL50, MRPS10, MRPS12, MRPS17, MRPS22, MRPS23, MRPS25, MRPS27, MRPS30, MRPS31, MRPS34, MRPS35, MRPS7, MRPS9, MSH2, MSH6, MSLN, MT-ATP6, MT-ATP8, MT-CO1, MT-CO2, MT-CO3, MT-ND1, MTA1, MTA2, MTA3, MTARC1, MTCH2, MTHFD2, MTPN, MTREX, MTRR, MXRA7, MYBBP1A, MYH9, MYOF, MYPN, NAA30, NACA, NACC1, NAMPT, NAP1L1, NAP1L4, NASP, NAT10, NCAPD2, NCAPG, NCAPH, NCBP1, NCLN, NDUFA10, NDUFA12, NDUFA13, NDUFA5, NDUFA6, NDUFA7, NDUFA8, NDUFA9, NDUFAB1, NDUFAF4, NDUFB10, NDUFB11, NDUFB5, NDUFS1, NDUFS2, NDUFS3, NDUFS5, NDUFS8, NEK7, NF1, NFATC3, NFXL1, NIBAN2, NIPSNAP1, NIPSNAP2, NKTR, NME1, NME3, NMRAL1, NOC2L, NOL11, NOL7, NOL8, NOLC1, NONO, NOP56, NOP58, NPEPPS, NPM1, NPM3, NPTX1, NRDC, NRF1, NSF, NSUN2, NT5C3A, NTMT1, NUBP1, NUBP2, NUCLEOLIN, NUDC, NUP107, NUP133, NUP153, NUP155, NUP160, NUP188, NUP205, NUP210, NUP214, NUP37, NUP43, NUP54, NUP58, NUP62, NUP85, NUP88, NUP93, NUP98, OAS3, OCIAD1, ODR4, OGDH, OGFR, OPA1, ORAI1, OSTC, OTULINL, OXA1L, OXSR1, P3H1, P3H2, P4HA1, P4HB, PA2G4, PABPC1, PACS1, PACSIN3, PAF1, PAGE1, PAIP1, PANK4, PANX1, PAQR4, PARP1, PARVA, PC, PCBP1, PCBP2, PCDH7, PCNA, PDCD4, PDCD6IP, PDHA1, PDHB, PDIA3, PDIA6, PDS5A, PDXDC1, PELO, PES1, PFKFB2, PFKL, PFKM, PFKP, PGAM5, PGK1, PGRMC1, PGRMC2, PHB1, PHB2, PHGDH, PHLDA2, PICALM, PIGK, PJA2, PKD1, PKM, PLA2G4A, PLAA, PLEC, PLOD1, PLOD2, PLXNB2, PNN, PNO1, POLA1, POLD2, POLR1A, POLR1D, POLR1F, POLR1G, POLR2B, POLR2C, POLR2E, POLR2H, PON2, POR, PPIA, PPIB, PPM1G, PPP1CA, PPP1R13L, PPP2R1A, PPP2R2A, PPP2R5D, PPP6C, PPP6R1, PPP6R3, PPT1, PRDM10, PRDX1, PRDX2, PRDX4, PRDX6, PREB, PRIM1, PRIM2, PRKAR1A, PRKAR2A, PRKCI, PRKCSH, PRKDC, PRMT1, PRP4K, PRPF19, PRPF31, PRPF38A, PRPF6, PRPF8, PRPS1, PRPS2, PRSS23, PRSS56, PSMA4, PSMA5, PSMB2, PSMC1, PSMC2, PSMC3, PSMC4, PSMC5, PSMC6, PSMD1, PSMD10, PSMD11, PSMD12, PSMD13, PSMD2, PSMD3, PSMD4, PSMD5, PSMD6, PSMD7, PSMD8, PSMD9, PTBP1, PTGES3, PTPMT1, PTPN1, PTPN11, PTPRF, PTPRK, PTRH2, PTS, PUF60, PUM1, PUS1, PWP2, PXN, PYCR3, QRICH1, QSOX2, RAB13, RAB18, RAB1A, RAB21, RAB27A, RAB29, RAB30, RAB32, RAB34, RAB5IF, RAB7A, RAC1, RACK1, RAD50, RAE1, RALA, RALY, RAN, RANBP2, RANGAP1, RAP1A, RAP1B, RAP2C, RARS1, RARS2, RASAL1, RBBP4, RBBP7, RBM12B, RBM14, RBM39, RBM7, RBM8A, RBMS2, RBX1, RCC1, RCC2, RCCD1, RCN1, RCN2, RCOR3, RDH10, RDH11, REEP5, RFC2, RFC3, RFC4, RFC5, RHEB, RHOB, RHOF, RHOG, RHOT2, RMDN3, RNASEH2A, RNF213, RNF40, RNH1, RNPS1, ROMO1, RPL10, RPL10A, RPL11, RPL12, RPL13, RPL14, RPL15, RPL17, RPL18, RPL18A, RPL19, RPL21, RPL22, RPL22L1, RPL23, RPL23A, RPL24, RPL26L1, RPL27, RPL27A, RPL28, RPL29, RPL3, RPL30, RPL31, RPL32, RPL34, RPL35, RPL35A, RPL36, RPL37A, RPL38, RPL4, RPL5, RPL6, RPL7, RPL7A, RPL8, RPL9, RPLP1, RPLP2, RPN1, RPN2, RPRD2, RPS11, RPS12, RPS13, RPS14, RPS15, RPS15A, RPS16, RPS18, RPS19, RPS2, RPS20, RPS21, RPS23, RPS24, RPS25, RPS28, RPS29, RPS3, RPS3A, RPS4X, RPS5, RPS6, RPS6KA1, RPS6KA3, RPS7, RPS8, RPS9, RRAS2, RRBP1, RRM1, RRP12, RSF1, RSL1D1, RSU1, RTCA, RTN3, RTN4, RTRAF, RUVBL1, RUVBL2, S100A10, S100A11, S100A13, S100A4, S100A6, S100P, SAAL1, SAP18, SAR1A, SART1, SART3, SASS6, SCAMP1, SCAMP2, SCAMP3, SCARB1, SCD, SCO1, SCO2, SCPEP1, SDC1, SDC2, SDC3, SDC4, SDCBP, SDF2, SDF2L1, SDF4, SDHA, SDHB, SEC11A, SEC13, SEC22B, SEC23A, SEC24B, SEC31A, SEC61A1, SEC61B, SEC63, SEPTIN9, SERBP1, SF3A1, SF3A3, SF3B1, SF3B2, SF3B3, SF3B4, SF3B6, SFPQ, SFXN1, SFXN3, SFXN4, SKIC8, SKP1, SLC16A1, SLC16A3, SLC1A3, SLC1A4, SLC1A5, SLC25A1, SLC25A11, SLC25A12, SLC25A13, SLC25A19, SLC25A24, SLC25A3, SLC25A4, SLC25A5, SLC25A6, SLC27A2, SLC2A1, SLC30A1, SLC30A7, SLC31A1, SLC35B2, SLC35E1, SLC35F6, SLC38A1, SLC38A2, SLC39A10, SLC39A14, SLC39A3, SLC39A6, SLC39A7, SLC39A9, SLC3A2, SLC43A3, SLC6A6, SLC7A1, SLC7A5, SLC7A6, SLCO4A1, SLIRP, SLK, SLX9, SMARCA5, SMC1A, SMC2, SMC3, SMC4, SMCHD1, SMN1, SMU1, SND1, SNRNP200, SNRNP70, SNRPA1, SNRPC, SNRPD1, SNRPD2, SNRPD3, SNRPF, SNU13, SNX3, SOAT1, SOCS1, SON, SP1, SPART, SPATS2, SPCS1, SPCS2, SPCS3, SPNS1, SPTAN1, SPTBN1, SPTLC1, SPTLC2, SQOR, SQSTM1, SRGN, SRP14, SRP68, SRP72, SRP9, SRPRA, SRPRB, SRRM2, SRRT, SRSF1, SRSF2, SRSF3, SRSF5, SRSF7, SSR1, SSR3, SSR4, SSRP1, STAT1, STAT3, STEAP3, STRAP, STT3A, STT3B, SUB1, SUCLA2, SUCLG1, SUCLG2, SUGT1, SUMF2, SUMO1, SUPT16H, SURF4, SUZ12, TAF10, TAF7, TALDO1, TAP1, TAPBP, TARBP2, TARDBP, TARS1, TBCK, TBL2, TBL3, TCP1, TCP11L1, TECR, TERF2IP, TFB2M, TFCP2, TFG, TFRC, TGFBR3, THOC1, THOC2, THRAP3, TIAM1, TIMM13, TIMM17A, TIMM21, TIMM44, TIMM50, TIMM8A, TIMM8B, TIMMDC1, TIMP1, TJP2, TK1, TLN1, TM9SF2, TM9SF3, TM9SF4, TMCO1, TMED1, TMED10, TMED2, TMED4, TMED5, TMED7, TMED9, TMEM126A, TMEM160, TMEM165, TMEM205, TMEM263, TMEM33, TMEM70, TMEM87A, TMPO, TMT1A, TMTC3, TMX3, TNPO1, TNPO3, TNRC6A, TNRC6B, TOMM20, TOMM22, TOMM40, TOMM70, TOP2A, TOP2B, TOR1AIP1, TOR1AIP2, TPM3, TPP1, TPR, TRA2A, TRA2B, TRAFD1, TRAM1, TRAP1, TRAPPC3, TRAPPC5, TRAPPC6A, TRIM25, TRIM28, TRIM29, TRIM4, TRIP13, TRIP4, TRMT10C, TRMT112, TRRAP, TRUB1, TSC22D1, TSFM, TSR1, TTC17, TTC27, TTC5, TTK, TTLL12, TUBA1B, TUBA1C, TUBA4A, TUBB, TUBB2A, TUBB2B, TUBB3, TUBB4A, TUBB4B, TUBB6, TUBB8, TUBGCP2, TUBGCP3, TUFM, TXN, TXNDC12, TXNDC5, TYMS, U2AF1, U2AF2, U2SURP, UBA1, UBA5, UBAP2L, UBE2G2, UBE2O, UBE2Q1, UBL4A, UBR4, UBR5, UBTF, UBXN1, UCHL5, UCK2, UCKL1, UHRF1, UMPS, UNC45A, UQCR10, UQCRC1, UQCRC2, UQCRH, USF2, USO1, USP24, USP28, USP7, UTP14A, UTP15, UTP4, UTS2, VAMP7, VAPA, VAPB, VARS1, VBP1, VDAC1, VDAC2, VDAC3, VIM, VKORC1, WAPL, WARS1, WASHC5, WDR3, WDR43, WDR77, WFS1, WLS, WRAP73, XPO1, XPO5, XPOT, XRCC5, XRCC6, XRN2, YARS1, YBX1, YBX3, YIF1A, YIPF5, YME1L1, YTHDF2, YWHAB, YWHAE, YWHAG, YWHAQ, YWHAZ, ZBTB35, ZC3H11A, ZC3H13, ZC3H18, ZCCHC8, ZMPSTE24, ZNF148, ZNF326, ZW10

Column: abc8590_Table_S2.xlsx-COMMD10MversusA-Unnamed_1
Caption: Table S2
Genes (921): ABCB7, ABCC1, ABCD3, ABCF2, ABCG2, ABLIM1, ACACA, ACAD9, ACADVL, ACAT1, ACIN1, ACSL3, ACSL4, ACTB, ACTG1, ACTN1, ACTN4, ACTR1A, ACTR2, ACTR3, ADAR, ADNP, AFAP1, AFG3L2, AGK, AGPAT2, AGPS, AHNAK, AIFM1, AIMP2, AKAP8, AKAP8L, ALDH3A2, ALG1, ALYREF, ANKHD1, ANTXR1, AP2A1, AP2B1, APOOL, ARHGAP11A, ARHGEF1, ARHGEF2, ARID5B, ARMC6, ARMC8, ARPC1B, ARPC2, ARPC3, ARPC5L, ASPH, ATAD1, ATL3, ATP11C, ATP13A1, ATP1A1, ATP1B1, ATP1B3, ATP2A2, ATP2B1, ATP5F1A, ATP5F1B, ATP5F1C, ATP5F1D, ATP5MK, ATP5PB, ATP5PD, ATP5PF, ATP5PO, ATP6AP1, ATP6V0A1, ATP6V0A2, ATP6V0D1, AUP1, AURKB, B2M, B4GALT1, BAG2, BAG3, BANF1, BASP1, BCAP31, BCLAF1, BIRC2, BIRC3, BIRC6, BRAT1, BRIX1, BSG, BST2, BTF3, BZW1, BZW2, C1QBP, C4BPA, CAD, CALU, CANX, CAPZA1, CAPZA2, CAPZB, CARD19, CAV1, CAV2, CAVIN1, CBX3, CBX8, CCDC127, CCDC33, CCDC47, CCT2, CCT3, CCT4, CCT5, CCT6A, CCT7, CCT8, CD109, CD44, CD55, CD58, CD59, CD9, CDC42, CDC42EP1, CDC50A, CDC73, CELF1, CEPT1, CERS2, CFL1, CHCHD3, CHCHD6, CHLSN, CHMP4B, CHP1, CHTOP, CISD1, CISD2, CKAP4, CLINT1, CLPTM1, CLPTM1L, CLTA, CLTC, CNOT1, COMMD10, COMT, COPA, COPB1, COPB2, COPE, COPG1, CORO1C, COX15, COX4I1, COX5A, COX5B, COXFA4, CPM, CPS1, CPT1A, CRTAP, CSE1L, CSNK1A1, CSTB, CSTF2, CTAG2, CTNND1, CTSA, CTSB, CTSC, CTTN, CYB561D2, CYB5B, CYB5R3, CYC1, CYP51A1, DAD1, DAG1, DBN1, DCAF7, DCD, DCTN2, DDB1, DDOST, DDX17, DDX20, DDX21, DDX28, DDX5, DHCR24, DHCR7, DHX15, DHX30, DHX9, DIAPH1, DLST, DNAJA1, DNAJA2, DNAJA3, DNAJC11, DPM1, DPY30, DSC1, DSG1, DSG2, DSP, DST, DYNC1H1, EBNA1BP2, EBP, EEF1D, EEF1G, EEF2, EFHD2, EFTUD2, EI24, EIF3A, EIF3B, EIF3D, EIF3E, EIF3F, EIF3G, EIF3I, EIF3L, EIF3M, EIF4A3, EIF4G1, EIF4G2, EIF6, ELOVL1, ELOVL5, EMC1, EMD, ENDOD1, ENO1, EPPK1, EPRS1, ERBIN, ERGIC1, ERGIC3, ERH, ERLIN1, ERLIN2, ESYT1, ESYT2, EWSR1, EXTL2, EZR, FABP5, FADS1, FAF2, FAM107B, FAM120A, FANCI, FAR1, FARSA, FASN, FAU, FHL2, FIS1, FKBP8, FLII, FLNA, FLNB, FLOT1, FLOT2, FNDC3A, FOLR1, FUBP1, FUS, FYN, G3BP1, GALNT2, GAN, GANAB, GAPDH, GATAD2B, GCN1, GEMIN4, GID4, GID8, GLB1, GLE1, GNAI1, GNAI2, GNAI3, GNAS, GNB1, GNB2, GNB4, GNG12, GNL3, GPD2, GPRC5A, GTF2I, GTPBP4, H1-5, H3-7, H3C15, H4C1, HACD2, HACD3, HADHA, HADHB, HCCS, HDAC2, HELZ, HIGD1A, HLA-A, HM13, HNRNPA0, HNRNPA2B1, HNRNPAB, HNRNPC, HNRNPD, HNRNPF, HNRNPH1, HNRNPH2, HNRNPH3, HNRNPK, HNRNPL, HNRNPM, HNRNPR, HNRNPU, HSD17B12, HSD17B4, HSP90AA1, HSP90AB1, HSPA5, HSPA8, HSPA9, HSPB1, HSPD1, HSPH1, HTATIP2, IARS1, ICAM1, IFITM3, ILF2, ILF3, IMMT, IMPDH2, INF2, IPO11, IPO5, IPO7, IPO9, IQGAP1, ITGB1, ITPR1, ITPR3, ITPRID2, JUP, KARS1, KCTD10, KEAP1, KHDRBS1, KHSRP, KIAA1671, KIF20A, KIFC3, KPNA2, KPNB1, KPRP, KRT18, KTN1, LAMA1, LAMP1, LAMTOR1, LAMTOR5, LARP1, LARP4, LARS1, LBR, LDHA, LDHB, LETM1, LGALS1, LGALS3BP, LIMA1, LMAN1, LMAN2, LMNA, LMNB1, LMNB2, LMO7, LONP1, LPCAT1, LPCAT3, LRPPRC, LRRC59, LRRFIP2, LUC7L2, LUZP1, LY6K, LYN, MACROH2A1, MAEA, MAGT1, MAP7, MAP7D1, MAP7D3, MARCKS, MATR3, MBOAT7, MCCC1, MCCC2, MCM3AP, MCU, MGST3, MISP, MKLN1, MLF2, MON2, MPDU1, MPRIP, MRPL10, MRPS34, MSH2, MSH6, MSLN, MSN, MT-CO2, MTARC1, MTCH2, MTDH, MTFR1, MTX2, MYADM, MYBBP1A, MYH10, MYH9, MYL12B, MYL6, MYO18A, MYO19, MYO1B, MYO1C, MYO1E, MYO5A, MYO5C, MYO6, MYOF, MYPN, MZT2B, NACA, NAP1L1, NAT10, NCAPD2, NCAPG2, NCBP2AS2, NCLN, NCOR2, NDC1, NDUFA10, NDUFA11, NDUFA13, NDUFA5, NDUFA8, NDUFA9, NDUFAB1, NDUFB10, NDUFB11, NDUFB5, NDUFS1, NDUFS2, NDUFS3, NDUFS6, NEXN, NIPSNAP1, NIPSNAP2, NOLC1, NONO, NOP2, NPM1, NSUN2, NT5E, NUCLEOLIN, NUDC, NUMA1, NUP107, NUP133, NUP153, NUP155, NUP160, NUP188, NUP205, NUP210, NUP214, NUP35, NUP54, NUP62, NUP85, NUP88, NUP93, NUP98, NUSAP1, OGDH, OXA1L, P4HA1, P4HB, PABPC1, PACSIN3, PAF1, PALM2AKAP2, PARP1, PC, PCBP1, PCBP2, PCYOX1, PDCD4, PDCD6, PFKL, PFKM, PFKP, PGAM5, PGRMC1, PGRMC2, PHB1, PHB2, PHGDH, PIGO, PIGU, PKM, PKP1, PKP2, PKP3, PKP4, PLA2G4A, PLAUR, PLEC, PLEKHG3, PLIN3, PLIN4, PLS1, PLS3, PNN, POLDIP3, POLRMT, POM121, PON2, POR, PPIA, PPIB, PPP1R12A, PPP1R13L, PPP1R18, PPP1R9A, PPP1R9B, PPP2R1A, PRDX1, PRKAR2A, PRKCSH, PRKDC, PRPF19, PRPF3, PRPF4, PRPF8, PRSS21, PRSS56, PSMA5, PSMC2, PSMC3, PSMC4, PSMC5, PSMC6, PSMD1, PSMD14, PSMD2, PTBP1, PTDSS1, PTGES2, PTRH2, PUM1, PYCR1, RAB10, RAB14, RAB18, RAB1A, RAB1B, RAB21, RAB29, RAB5C, RAB6A, RAB7A, RABL3, RACK1, RAE1, RAI14, RAN, RANBP10, RANBP2, RANBP9, RANGAP1, RARS1, RAVER1, RBBP4, RBBP7, RBM14, RBM39, RBM8A, RBMX, RCN1, RCN2, RCN3, RDH11, RER1, RFC1, RFC2, RFC3, RHOA, RHOF, RHOG, RICTOR, RMDN3, RMND5A, RPL10A, RPL11, RPL12, RPL13, RPL14, RPL15, RPL18, RPL18A, RPL19, RPL21, RPL22, RPL23, RPL23A, RPL24, RPL27, RPL27A, RPL28, RPL29, RPL3, RPL30, RPL31, RPL32, RPL34, RPL35, RPL35A, RPL36, RPL37A, RPL38, RPL4, RPL5, RPL6, RPL7, RPL7A, RPL8, RPL9, RPLP1, RPLP2, RPN1, RPN2, RPS11, RPS12, RPS13, RPS14, RPS15, RPS15A, RPS16, RPS17, RPS18, RPS19, RPS2, RPS20, RPS21, RPS23, RPS24, RPS25, RPS27, RPS28, RPS29, RPS3, RPS3A, RPS4X, RPS5, RPS6, RPS7, RPS8, RPS9, RPSA, RRAS2, RRP12, RSL1D1, RSPRY1, RTN3, RTN4, RUVBL1, RUVBL2, S100A10, S100A11, S100A6, S100A8, SACK1B, SACK1H, SACM1L, SAMD9, SAMM50, SAR1A, SCAMP3, SCD, SDCBP, SDF4, SDHA, SEC13, SEC16A, SEC22B, SEC31A, SEC61A1, SEC61B, SEC61G, SEC63, SEPTIN9, SERBP1, SF3A3, SF3B1, SF3B2, SF3B3, SFPQ, SFXN1, SFXN3, SGTA, SKIC8, SLC16A1, SLC16A3, SLC1A3, SLC1A4, SLC1A5, SLC25A1, SLC25A11, SLC25A12, SLC25A13, SLC25A17, SLC25A19, SLC25A22, SLC25A24, SLC25A3, SLC25A4, SLC25A5, SLC25A6, SLC27A2, SLC2A1, SLC30A1, SLC30A7, SLC33A1, SLC35B2, SLC35E1, SLC39A10, SLC39A14, SLC3A2, SLC43A3, SLC5A6, SLC7A5, SLTM, SLX9, SMARCA5, SMPD4, SNCA, SNCG, SNRNP200, SNRNP70, SNRPD1, SNRPD2, SNRPD3, SNRPE, SOAT1, SON, SPART, SPCS2, SPCS3, SPECC1, SPTAN1, SPTBN1, SPTBN2, SPTLC1, SQOR, SQSTM1, SRP14, SRP68, SRP72, SRPRA, SRPRB, SRSF7, SSR1, SSR3, SSR4, SSRP1, STAT3, STEAP4, STOM, STOML2, STT3A, SUPT16H, SURF4, SVIL, SYAP1, SYNM, SYNPO, SYPL1, TAF15, TAP1, TAP2, TBL2, TCP1, TECR, TELO2, TFAM, TFB2M, TFRC, TGFBR1, THAP11, THEM6, THRAP3, TIMM17A, TIMM21, TIMM50, TM9SF1, TM9SF2, TM9SF3, TM9SF4, TMCO1, TMED10, TMED2, TMED5, TMED9, TMEM126A, TMEM14C, TMEM161A, TMEM165, TMEM209, TMEM33, TMEM43, TMEM70, TMEM87A, TMOD3, TMPO, TMT1A, TMX1, TNFAIP1, TNPO1, TNRC6A, TNRC6B, TOMM20, TOMM22, TOMM40, TOMM6, TOMM7, TOMM70, TPD52, TPD52L2, TPM3, TPM4, TPRN, TRA2B, TRAF2, TRAM1, TRAP1, TRIM27, TRIM28, TRIM29, TRIP13, TRMT10C, TSPO, TUBA1B, TUBA1C, TUBA4A, TUBB, TUBB3, TUBB4A, TUBB4B, TUBB6, TWF1, TXN, UBAP2L, UBE2G2, UBIAD1, UBR4, UBR5, UBTF, UCK2, UCKL1, UQCRC1, UQCRC2, UQCRH, UQCRQ, UTP15, VAMP7, VAPA, VAT1, VDAC1, VDAC2, VDAC3, VIM, WDR26, WLS, XIAP, XPO1, XPO5, XPOT, YBX1, YES1, YIF1B, YIPF3, YME1L1, YPEL5, YTHDF2, YWHAB, YWHAE, YWHAG, YWHAQ, YWHAZ, ZC3H18, ZC3HAV1, ZKSCAN1, ZNF281, ZNF326, ZNF622

Column: abc8590_Table_S2.xlsx-COMMD10withM-Unnamed_1
Caption: Table S2
Genes (907): AAAS, ABCB7, ABCC1, ABCD3, ABCF2, ABCG2, ABLIM1, ACACA, ACADVL, ACAT1, ACIN1, ACSL3, ACSL4, ACTB, ACTG1, ACTN1, ACTN4, ACTR1A, ACTR2, ACTR3, ADAR, ADNP, AFAP1, AFG3L2, AGK, AGPS, AHNAK, AIFM1, AIMP2, AKAP8, AKAP8L, ALDH3A2, ALG1, ALYREF, ANKHD1, AP2B1, APMAP, ARHGAP11A, ARHGEF1, ARHGEF2, ARID5B, ARL1, ARMC8, ARPC1B, ARPC2, ARPC3, ARPC5L, ASPH, ATAD1, ATL3, ATP11C, ATP13A1, ATP1A1, ATP1B1, ATP1B3, ATP2A2, ATP2B1, ATP5F1A, ATP5F1B, ATP5F1C, ATP5F1D, ATP5ME, ATP5MK, ATP5PB, ATP5PD, ATP5PF, ATP5PO, ATP6AP1, ATP6AP2, ATP6V0A1, ATP6V0D1, AUP1, AURKB, B2M, B4GALT1, BAG2, BAG3, BANF1, BASP1, BCAP31, BCLAF1, BRAT1, BRIX1, BSG, BST2, BTF3, BZW1, BZW2, C1QBP, C4BPA, CAD, CALU, CANX, CAPZA1, CAPZA2, CAPZB, CARD19, CASP14, CAV1, CAV2, CAVIN1, CBX8, CCDC127, CCDC47, CCT2, CCT3, CCT4, CCT5, CCT6A, CCT7, CCT8, CD109, CD44, CD55, CD59, CDC42, CDC42EP1, CDC50A, CDC73, CELF1, CEPT1, CERS2, CFL1, CHCHD3, CHCHD6, CHLSN, CHMP4B, CHTOP, CISD1, CISD2, CKAP4, CLINT1, CLPTM1, CLPTM1L, CLTC, COMMD10, COMT, COPA, COPB1, COPB2, COPE, COPG1, CORO1C, COX15, COX4I1, COX5A, COX5B, COX6B1, COXFA4, CPM, CPS1, CPT1A, CRTAP, CSE1L, CSNK1A1, CSTB, CTAG2, CTNND1, CTR9, CTSA, CTSB, CTSC, CTTN, CYB561D2, CYB5B, CYB5R3, CYC1, CYP51A1, DAD1, DBN1, DCAF7, DCD, DCTN2, DDB1, DDOST, DDX17, DDX20, DDX21, DDX28, DDX46, DDX5, DERL2, DHCR24, DHCR7, DHX15, DHX30, DHX9, DLST, DNAJA1, DNAJA2, DNAJA3, DPM1, DPY30, DSC1, DSG1, DSG2, DSP, DST, DYNC1H1, EBNA1BP2, EBP, ECEL1, EEF1D, EEF1G, EEF2, EFHD2, EFTUD2, EIF3A, EIF3B, EIF3D, EIF3E, EIF3F, EIF3G, EIF3I, EIF3L, EIF3M, EIF4A3, EIF4G1, EIF4G2, EIF6, ELOVL1, ELOVL5, EMC1, EMD, ENDOD1, EPPK1, EPRS1, ERBIN, ERGIC1, ERGIC3, ERH, ERLIN1, ERLIN2, ESYT1, ESYT2, EWSR1, EXTL2, FABP5, FAF2, FAM107B, FAM120A, FAM162A, FANCI, FAR1, FARSA, FASN, FAU, FHL2, FIS1, FLII, FLNA, FLNB, FLOT1, FLOT2, FNDC3A, FOLR1, FUBP1, FUBP3, FUS, FYN, G3BP1, GALNT2, GAN, GANAB, GAPDH, GATAD2B, GBA1, GCN1, GEMIN4, GEMIN5, GID4, GID8, GIGYF2, GLB1, GLE1, GNAI1, GNAI2, GNAI3, GNAS, GNB1, GNB2, GNB4, GNG12, GNL3, GPD2, GPRC5A, GTF2I, GTPBP4, H1-2, H1-5, H3-7, H3C15, H4C1, HACD3, HADHA, HADHB, HAX1, HCCS, HDAC2, HELZ, HIGD1A, HLA-A, HM13, HNRNPA0, HNRNPA2B1, HNRNPC, HNRNPD, HNRNPDL, HNRNPF, HNRNPH1, HNRNPH2, HNRNPH3, HNRNPK, HNRNPM, HNRNPR, HNRNPU, HSD17B12, HSD17B4, HSP90AA1, HSP90AB1, HSPA5, HSPA8, HSPA9, HSPB1, HSPD1, IARS1, ICAM1, IFITM3, ILF2, ILF3, IMMT, IMPDH2, INF2, IPO11, IPO5, IPO7, IPO8, IPO9, IQGAP1, ITGB1, ITPR1, ITPR2, ITPR3, ITPRID2, JUP, KARS1, KEAP1, KHDRBS1, KIAA1671, KIF20A, KPNA2, KPNB1, KPRP, KRT18, KTN1, LAMA1, LAMP1, LAMTOR1, LAMTOR5, LARP1, LARP4, LBR, LDHA, LDHB, LETM1, LETMD1, LGALS1, LGALS3BP, LIMA1, LMAN1, LMAN2, LMNA, LMNB1, LMNB2, LMO7, LONP1, LPCAT1, LPCAT3, LPGAT1, LRPPRC, LRRC59, LRRFIP2, LUC7L2, LUZP1, LYAR, LYN, MACROH2A1, MAEA, MAGT1, MAP7, MAP7D1, MAP7D3, MATR3, MBOAT7, MCCC1, MCCC2, MCM3AP, MCU, MGST1, MGST3, MIF, MISP, MKLN1, MLEC, MLF2, MPDU1, MPRIP, MRPS34, MSH6, MSI2, MSLN, MSN, MT-CO2, MT-ND2, MTARC1, MTCH2, MTFR1, MTX2, MTX3, MYADM, MYBBP1A, MYH10, MYH9, MYL12A, MYL6, MYO18A, MYO19, MYO1B, MYO1C, MYO1E, MYO5B, MYO5C, MYO6, MYOF, MYPN, MZT2B, NACA, NAP1L1, NAT10, NCAPD2, NCAPG2, NCAPH, NCBP2AS2, NCEH1, NDC1, NDUFA11, NDUFA6, NDUFA8, NDUFA9, NDUFAB1, NDUFB11, NDUFB4, NDUFS1, NDUFS2, NDUFS3, NDUFS7, NEGR1, NES, NEXN, NIPSNAP1, NIPSNAP2, NOLC1, NONO, NOP2, NPM1, NSDHL, NSUN2, NT5E, NUCLEOLIN, NUDC, NUMA1, NUP107, NUP133, NUP153, NUP155, NUP160, NUP188, NUP205, NUP210, NUP214, NUP35, NUP54, NUP62, NUP85, NUP88, NUP93, NUP98, NUSAP1, OCIAD1, OGDH, OSBPL8, OXA1L, P4HA1, P4HB, PABPC1, PACSIN3, PAF1, PALM2AKAP2, PARP1, PC, PCBP1, PCBP2, PCMT1, PCYOX1, PDXDC1, PFKL, PFKM, PFKP, PGAM5, PGRMC1, PGRMC2, PHB1, PHB2, PHGDH, PIGU, PKM, PKP1, PKP2, PKP3, PKP4, PLA2G4A, PLAA, PLAUR, PLEC, PLEKHG3, PLIN3, PLIN4, PLP2, PLS1, PLS3, PNN, POLDIP3, POLRMT, PON2, POR, PPHLN1, PPIA, PPIB, PPP1CA, PPP1R12A, PPP1R13L, PPP1R18, PPP1R9A, PPP1R9B, PPP2R1A, PRDX1, PRKAR2A, PRKCSH, PRKDC, PRPF19, PRPF4, PRPF8, PRRC2C, PRSS21, PRSS56, PSMC2, PSMC3, PSMC4, PSMC6, PSMD1, PSMD12, PSMD14, PSMD2, PSMD7, PTBP1, PTDSS1, PTGES2, PTRH2, RAB10, RAB14, RAB18, RAB1A, RAB1B, RAB21, RAB34, RAB5C, RAB7A, RABL3, RACK1, RAE1, RAI14, RAN, RANBP10, RANBP2, RANBP9, RANGAP1, RARS1, RAVER1, RBBP7, RBM14, RBM39, RBM8A, RBMX, RCN1, RCN2, REEP4, REEP5, RER1, RFC3, RHOA, RHOC, RHOF, RHOG, RHOT2, RICTOR, RMDN3, RMND5A, RPL10A, RPL11, RPL12, RPL13, RPL13A, RPL14, RPL15, RPL18, RPL18A, RPL19, RPL21, RPL22, RPL23, RPL23A, RPL24, RPL27, RPL27A, RPL28, RPL29, RPL3, RPL30, RPL31, RPL32, RPL34, RPL35, RPL35A, RPL36, RPL37A, RPL38, RPL4, RPL5, RPL6, RPL7, RPL7A, RPL8, RPL9, RPLP1, RPLP2, RPN1, RPN2, RPS11, RPS12, RPS13, RPS14, RPS15, RPS15A, RPS16, RPS17, RPS18, RPS19, RPS2, RPS20, RPS21, RPS23, RPS24, RPS25, RPS27, RPS28, RPS29, RPS3, RPS3A, RPS4X, RPS5, RPS6, RPS7, RPS8, RPS9, RPSA, RRAS2, RRM1, RRP12, RSL1D1, RSPRY1, RTN3, RTN4, RTN4RL2, RUVBL1, RUVBL2, S100A10, S100A11, S100A6, S100A8, SACK1B, SACK1H, SACM1L, SAMM50, SAR1A, SCAMP3, SCD, SDCBP, SDF4, SDHA, SEC13, SEC16A, SEC22B, SEC61A1, SEC61B, SEC61G, SEC63, SERBP1, SF3B1, SF3B2, SF3B3, SFPQ, SFXN1, SFXN3, SGTA, SKIC8, SLC16A1, SLC16A3, SLC1A3, SLC1A5, SLC25A1, SLC25A11, SLC25A12, SLC25A13, SLC25A17, SLC25A19, SLC25A22, SLC25A24, SLC25A3, SLC25A4, SLC25A5, SLC25A6, SLC27A2, SLC2A1, SLC30A1, SLC30A7, SLC33A1, SLC35B2, SLC35E1, SLC39A10, SLC39A14, SLC3A2, SLC43A3, SLC7A5, SLIRP, SLTM, SLX9, SMARCA5, SMC2, SMC4, SMPD4, SNCG, SNRNP200, SNRNP70, SNRPD1, SNRPD3, SNRPE, SNRPF, SNW1, SOAT1, SON, SPCS2, SPCS3, SPECC1, SPTAN1, SPTBN1, SPTBN2, SPTLC1, SQOR, SQSTM1, SRP68, SRP72, SRPRA, SRPRB, SRSF3, SRSF7, SSR1, SSR3, SSR4, SSRP1, STAT3, STEAP4, STOM, STOML2, STT3A, STT3B, SUPT16H, SURF4, SVIL, SYAP1, SYNM, SYNPO, SYPL1, TAP1, TAP2, TBL2, TCP1, TECR, TELO2, TFAM, TFB2M, TFRC, TGFBR1, THAP11, THRAP3, TIMM17A, TIMM17B, TIMM21, TIMM50, TIMMDC1, TM9SF1, TM9SF2, TM9SF3, TM9SF4, TMCO1, TMED10, TMED2, TMED9, TMEM126A, TMEM14C, TMEM161A, TMEM165, TMEM209, TMEM263, TMEM33, TMEM43, TMEM70, TMEM87A, TMOD3, TMPO, TMX1, TNFAIP1, TNPO1, TNRC6A, TNRC6B, TOMM20, TOMM22, TOMM40, TOMM6, TOMM7, TOMM70, TPD52, TPD52L2, TPM3, TPM4, TPRN, TRA2B, TRAM1, TRAP1, TRIM27, TRIM28, TRIM29, TRIP13, TRMT10C, TSPO, TSR1, TTC27, TUBA1B, TUBA1C, TUBA4A, TUBB, TUBB3, TUBB4A, TUBB4B, TUBB6, TUBB8, TWF1, TXN, UBAP2L, UBE2G2, UBQLN1, UBR4, UBR5, UBTF, UCK2, UQCRC1, UQCRC2, UQCRH, UQCRQ, VAMP7, VAPA, VAT1, VDAC1, VDAC2, VDAC3, VIM, WDR26, WLS, XPO1, XPO5, XPOT, YBX1, YES1, YIF1B, YIPF5, YME1L1, YTHDF2, YWHAB, YWHAE, YWHAG, YWHAZ, ZKSCAN1, ZMPSTE24, ZNF148, ZNF281, ZNF326, ZNF622, ZW10
